Paper: PMC8526857
Gene lists read by software from the paper's tables and supplementary files (Rummagene). Names were converted to human gene symbols, whatever the organism studied; row order is not kept.

Column: Table_2.xlsx-Supplementary_2-Gene_Symbol
Caption: probes for the main effect of time point, 61 significant (p < 0.01; **Supplementary Table S2**)  Probes and statistics for the main effect of group  Click here for additional data file
Genes (49): WDTC1 GREB1 TP53I13 FOXK2 PHB1 CARNMT1 MYLIP EIF1 SELENOW PDXDC1 C9orf40 PPP1R16A ANAPC16 MKS1 RPP14 KDELR2 VRK3 SDHC CDH13 DIXDC1 SGO2 PSMF1 JDP2 ATF5 PSME3IP1 PTEN MCTP2 ENO3 EIF3M SLC5A3 CASP2 VTI1B ATOSB MYL4 PHYKPL SMG9 CDKN1A SLCO1A2 ALDH1B1 MYO15B CD36 CC2D1B PTPRM FIZ1 FTH1 TTC23 TMEM231 NARF C5orf34

Column: Table_4.xlsx-Supplementary_4-Gene_Symbol
Caption: T2DM vs. Pre-RYGB CON resulted in 97 significant probes ( Figures 1A, B , **Supplementary Table S4**)  Probes and statistics for baseline pairwise comparison (Pre-RYGB T2DM vs Pre-RYGB CON) of skeletal muscle gene expression  Click here for additional data file
Genes (84): ATP5MC3 PRADC1 LIN52 GRPEL1 TMEM161B DNHD1 MICOS10 COPE RANGRF PECR FASTKD1 SDHC STAU2 TUBA4A COA6 NAXE IDH1 POLR2E WDR41 ERCC8 MRPL22 PKM FBXO28 AP2S1 PXMP2 PRDX5 ACOT11 SAR1A ELOC PSMD8 NDUFB8 ATP5MC1 SURF4 MRS2 FAM221A TIMM8B CA14 PHB1 RMND1 TMEM126A PDZD11 ALDH6A1 HINT2 ECHDC1 CEP70 NDUFA1 BDH1 TMEM120A KDELR2 ITGB1BP2 MRPL11 UQCR10 IL11RA MPHOSPH6 DRAP1 TOMM22 MCCC1 RBX1 MSRB2 HIGD1A TRAM2 NDUFAF2 MCUR1 PPP1R16A NDUFB7 APOE MRPS12 CAMTA1 SLC25A12 ODF4 ECHS1 C12orf60 NDUFB3 ALKBH7 COX6C NRG4 MRPL47 DNPH1 MRPL41 ABI2 VTI1B FTH1 HK2 SIVA1

Column: Table_6.xlsx-Supplementary_6-Gene_Symbol
Caption: growth (31) and decrease mitochondrial efficacy in aging skeletal muscle (32). Expanded analysis ( **Supplementary Table S6**)  Probes and statistics for expanded gene lists (p < 0.05) used biological pathway analysis  Click here for additional data file
Genes (1790): KLHL40 NARS1 ANKRD55 SUPT3H PAQR7 RNF5 TUBB3 GSTK1 CLN5 TUBB4B CMC4 ORAI2 ASF1A LEPROTL1 NDUFA7 CDC42 SDHA OPA1 MRPL18 PSMD14 SLC25A26 RPS9 IFT22 PHF6 MCCC1 NT5C1A COX7A2 NDUFS3 CDK2AP2 CDKL3 YIPF6 HSPA13 BLOC1S2 GPN3 CISD3 MRPS9 CEBPG IDH3G OXSM MRPL17 PTP4A2 ACTR1A OGFRL1 LARP6 RESF1 LYRM4 TSFM MRPL12 NF1 COX18 HERC4 EIF2A PPM1K ZNF701 NUMBL SNRNP25 SURF1 ZMAT5 QRSL1 ATP6V1G1 FAM161B MSH3 METTL8 TMED10 CACYBP ZWINT VASH2 SSR1 MOB3C LACTB COX5B CD47 LUC7L2 ALAS1 DECR1 MFSD11 RWDD1 BECN1 LILRA2 ALDH3A2 CISD2 TYW5 CXXC1 MMAA ABHD1 ST8SIA4 TMEM231 SNRPD1 FUNDC2 COX6A2 TMEM209 EIF4E3 SLC35B1 AP5M1 TST SELENOH RC3H2 ATG12 CSTF3 GLRX3 ZMAT2 ELP5 TAF9 MED11 ZNF567 CARD8 MED9 ECI1 ISCA2 QKI CWC15 CADM2 PSMB5 ZCCHC17 PIGF ANKRD37 NARF EBAG9 GOT1 CLEC2B KMT5A NTMT1 SLC30A9 GCDH TNNI3 ELAVL1 PCGF1 CIAO1 COQ3 SNRPE MT-ND4 GTPBP8 PTGR1 HINT1 DRAM2 MTMR9 CNTN1 CHCHD7 PLGRKT SDHAF2 ZNF785 MRPL44 UBE2D2 PENK MTLN PIH1D1 FAM76A RNGTT MRPS33 RMND1 USP16 FASTK SLC25A6 CAPNS1 ABCB8 PGAM2 DGKA PFDN4 VAMP8 TMCO1 KPNA5 GAPDH CINP SNAPIN EMC8 ZFPL1 OTUD4 API5 FRMD3 EEF1AKMT2 THADA ELAC1 ETAA1 PDZD11 ADAM17 FLII RPS19BP1 HSDL1 ZDHHC14 DNAL1 ADK EIF3J COA1 MYH1 ECHDC1 RHOQ AQP4 MRPL27 INPP5F AIP SLC25A5 PFDN5 TMEM14B PROSER1 SC5D CCNH DNAJC28 EMC9 EXOG GCHFR NDUFB11 SPTSSA RAB18 SLC35A2 BLVRA GMNN ZWILCH ARF6 MLH3 UBE2F GALNS IL16 GK EIF3K ORAI1 NDC1 SRSF5 BORCS7 MMUT ATP5MC1 CNTN3 ST6GALNAC4 ESF1 TOMM40L ESM1 MCRIP2 ATP5F1E TSPAN4 TRMO ZNF511 VTI1B TMEM126B NUDT6 BNIP1 AKAP19 GLCCI1 GLCE PPARA SLC25A40 NDUFA13 UQCR11 USP39 ZNF519 CDV3 MND1 TRAPPC6A PHF20L1 RNF141 CHCHD2 GADD45GIP1 RNF114 FKBP1A RIT1 MTRF1L CYRIB NAA38 PTPA NUDT22 OSGEPL1 TRIAP1 LYRM1 ENY2 BCCIP ZNF57 SNRPD3 LSM5 RHNO1 PRXL2A PPIL1 ARRDC3 DNAJB1 MIPOL1 ZNF626 NEURL4 NUDT1 HSF1 HTR4 FMO3 MRPL57 SELENOS UCHL5 IFT38 MRPL46 UQCRQ ST6GALNAC3 GBE1 ERG28 TMEM134 POLDIP2 TOMM22 ZBED5 POLE4 EXOSC9 MICAL2 ANAPC11 ENDOG SNRPG L2HGDH NIN TSR3 PLA2G2A CCAR1 UBE2J2 SLC35A5 BHLHE22 MRPL34 AIFM1 FAM216A GLUL FTH1 DHTKD1 TPD52L2 CCNB1IP1 TET3 UBE2A MARS2 LIMS1 GEMIN7 WDR37 TIMM23 SLC16A1 DUSP23 MAD1L1 SZRD1 BCORL1 ING4 TXNDC15 CBR4 TIPRL ZNF585A GEMIN6 RMP64 DBP GLUD2 DNAJC1 CDKN2C XIAP SIRT3 CASP3 FCGRT STMN1 KIF9 PCDHB5 MIPEP ZNRF2 ALDH7A1 TATDN3 OSGIN2 PSMB3 GPRC5C GREB1L UBTD2 PRADC1 DALRD3 SNRNP27 MT-ND2 RNF6 PDS5A CCDC25 KIN RAD1 RARS2 TUBA4A CUL4B MTCH2 IGFBP5 CHCHD1 SWSAP1 PGGT1B YWHAE PGP TLE5 TIMM10B C12orf60 MTMR4 MDH2 NUBP1 RIMOC1 CCDC167 MYOM3 FAM219B NDUFA10 ATP6V1B2 SMIM8 PDLIM7 MYOZ3 BANF1 UBAP2L CTSC MGMT C1QBP ATAD2B VBP1 GPX1 MTX2 FLOT1 SNU13 SLC35F5 HSPA14 PSMB6 C17orf75 INSIG2 ATP5MF CIAO2A NDUFAF2 CCDC22 GSK3B MRPL42 FITM1 TIMM8B MCRS1 CMC2 NNT HELQ B9D1 SERPINB6 SNX24 LARP1B NDUFS7 FAM229B IGF1 TMEM14C ZNF30 STYXL1 JPT1 EMC7 PECR TXN2 ING1 TMEM106B RNF166 UFM1 HNRNPDL TRIM54 MT-ATP6 PPP1R2 RXYLT1 ANKRD49 FBXO4 MRPL52 ALYREF PMVK TIMM13 NDUFA9 HIGD1A ABHD13 INPP1 ODC1 PPIF POLR3K COMTD1 ARMH3 LMNA LAMTOR2 PDCD2 NDUFV2 TMEM60 MRPL41 NQO2 SFXN4 HADH NDUFS6 NDUFB3 ITGA5 FBXO33 TAOK3 UBE2S XAF1 ASB10 MMAB C16orf46 LIN52 PHPT1 CAPZA2 TDO2 SH3RF2 COQ10A TRIM66 NDUFB2 PQBP1 DNM1L NTAN1 WTAP ZNF256 UBE2B METTL18 PPAT AASS IVNS1ABP SCAND1 RCAN3 CYP2E1 LPGAT1 TAMM41 MS4A6A FGF11 UQCC1 MSRB1 SCLT1 PSMD10 TXNDC9 SH3KBP1 AGGF1 TMLHE GATD3 ABHD12 COMMD7 GID8 LAMTOR4 FERRY3 C5orf15 DENND1B MSL3 TMEM94 SNN TIMM17B SLC2A11 KDELR2 ZMYM2 MROH7 TPT1 ZSCAN2 PEX7 CCT5 ARFRP1 RFK KANSL1L ZEB1 ISCA1 NDUFV1 TMEM11 ADH5 LIPT1 ARL1 TRMT5 ARL14EP SELENOW TRIM69 RPA3 MCPH1 EXOC5 CLPTM1L ATP6V0B PSMA5 ZNF783 PPP2R3C STK4 NDRG2 PSMD8 DOK5 INO80C IL11RA TRAK1 SNAP23 PNKD EHD1 GUK1 SNX15 CENPW MIMS1 XRCC4 INTS4 NADK SEMA3C CDKN2D PUDP MCEE LINS1 GNG10 ATP5MK GABARAP SMIM12 KLKB1 ZFYVE21 PDE4DIP MAP2K2 ABI2 TKFC COQ2 UPK3A KCTD6 EPM2A PSPH PDAP1 CPNE8 CNOT9 HEBP2 SLC71A2 MRPS7 GTF3A SAMTOR DACT1 RNF41 AAMDC ATG10 PAM16 NR2C1 CEP70 RNF7 NAGK CASP4 PPIE GOSR2 PTRHD1 ITFG1 LTAP1 GAR1 HACD3 CHD9 FASTKD4 SRP14 IBA57 ZNF681 HCFC2 RALA PDPN RANGRF HSD17B12 MRPL36 KIF18B SOCS5 MIOS GIN1 ARK2N SNRPD2 ACP1 ETFA C19orf12 CIAPIN1 CNOT11 PSMA2 METTL5 GNL1 AGK HAGH GYS1 PIN4 SS18L2 CIB1 CISD1 MRPL11 MTIF2 CHPT1 HDAC8 GGPS1 HMGN5 GTF2H5 DUT PPP1R16A ATG4A HPF1 SUZ12 SENP1 SMIM7 RGMB LRCH4 EMC4 MRPL15 LAMTOR5 GGNBP2 CENPN FKBP7 LYRM7 METTL23 NPRL3 TMEM9B FBXO6 MRPL48 TXN CBX3 TUSC2 MTIF3 FBXO28 SFT2D1 FUCA1 RBMXL1 IFT25 SPG21 DMAC1 IDH3B EED PCCB GPATCH2 ELF1 COX7C HNRNPLL GCAT PSMD13 SAT2 CDK1 STUB1 MRPL16 RMDN1 STIM2 SHTN1 CHCHD4 C3orf38 LYRM9 GPR157 HMGB1 PET100 SLC25A46 ENPEP TBX1 COPE TMEM141 TRUB2 COX7A1 ORC2 FBRSL1 SEC13 AIMP1 MESD HNRNPF CTSB IDH3A CAMTA1 ZNHIT3 SMCR8 FAM32A FIS1 NDUFAF5 PPIC KANSL3 ERBB3 SNX14 THAP10 MRPS10 TMEM120A NSL1 MYORG AKAP8L RCN2 ZMIZ2 LYPLAL1 DUSP6 CLDND1 ATE1 RAB2A TRIP4 COA3 SSR3 PAICS SLC22A14 MIF TMEM33 FBXO22 C14orf119 AGPS TFAM FAM114A2 COX4I1 WDR26 BPHL TXNDC17 ZNF12 COA6 WDFY3 SIVA1 DENND11 PDK1 ATG5 CUL7 LMO4 ATP5MC3 BRWD1 ZNF672 PPARGC1A POLR2L GTF2E1 CDC73 CCDC51 HOPX DDIT3 FKBP4 SMYD3 COX7B ATP23 ZFP28 ZNF684 ATP5F1D VCP CD59 SF3B6 IFNGR2 C1orf54 LRRC4C IDI1 TMBIM1 GLRX2 ENTPD7 TMEM242 MOSMO PIGX POLD4 POLR2F ZDHHC3 TIMM17A CIBAR1 RFPL3 ATOX1 NDUFB4 POT1 PEBP1 DUS4L VAMP5 MRPS35 UHMK1 MPST APOE CRLS1 COX11 ATP5IF1 SUPT4H1 ZDHHC9 UBE3C ACTR3 BDH1 TMED9 MAP2K7 COX8A SELENOK ZDHHC2 DRAM1 GLUD1 NRP1 CKLF UBE2L3 UQCC2 SERPINB1 ERCC8 TSPO CDC26 HAUS1 MAPK13 ATP5PB MGST2 CALHM1 DTWD1 SEC61B RBIS HIVEP3 UQCRC1 CIART RNASET2 PSAPL1 SEL1L APTX GALNT11 MTHFD2L CTNNAL1 TM9SF1 MRS2 RPP40 ORC4 SUCLG1 DERL1 PTPN2 RLF C1orf122 PKIB DNPH1 PPTC7 ZNF594 PXMP2 GHITM MPC1 SMIM19 TRAPPC2L DNAJC19 MCTP2 KRABD5 FPGS ARID2 ZNF654 KLC1 SMIM26 TIMM50 ACYP1 COX7A2L ALG5 MPHOSPH6 CFLAR CDC123 BMS1 ACOT8 SNRPA1 TRAM1 SAR1A TTC19 TPGS2 WARS2 AKR1C1 KCTD5 MYL4 PAQR3 FLAD1 SCO1 NCBP2 SDHAF1 AAAS RFX3 RNF170 IL17RC DNAJC6 SLAIN2 KLHDC3 HNRNPM POPDC2 MRPS23 SYNC BBS7 INTS14 RWDD4 NOL3 LMAN2 RCHY1 MRPL50 MRPS28 TMED1 ALKBH7 TUBB TIMM44 ECHS1 ANK1 EOLA1 TXNL4B MRRF VPS54 MTRR RAB5A GOLPH3 CERT1 NOD1 ITGB1BP2 ATP2C1 SOX9 SLC25A51 PPCS APPBP2 PRDM1 MYDGF NIT2 RNF181 ARLN SNF8 ZNF688 TRIM33 UBL5 PICALM ARL6IP5 HDHD5 BLOC1S6 PSMB7 SNX3 POGLUT1 CTTN STYX EMC6 POLR1H CTH DMC1 SPAG9 CHMP2A SHLD2 GART PELI3 AGBL5 PARP11 PHB1 NDUFAF7 STOML2 MRPL2 WAC TACO1 DPH3 IMPACT PNPLA4 SNRPB MRPL51 SLIRP C15orf40 EXOSC6 DDX50 PPP1CA PAPOLA CASP9 COX5A CEP97 GPAA1 GCSH PPP2R1B DDT KDM6B ADPRM RBMS3 CEP295 FHIT ABHD17A CNIH4 ATMIN RNLS PHC3 ATP5MJ ZCCHC10 ZFAND6 NPAT ATP6V1A PCIF1 NRAS NDUFB7 MRPL24 TRAPPC6B ARF5 DPM3 NAGA DCXR CASP6 YIF1A NUDT15 SCPEP1 ERO1A SPX SCRN3 GDE1 ETFBKMT CSTB ELOC GTPBP10 RBM45 CHODL RAMP1 PITHD1 ATP5MC2 MFSD1 RTN4IP1 NPC2 BICD1 CD274 LZTS2 NPHP1 NMRK2 RIDA OXCT1 SSBP2 NIBAN1 PDHB OSGEP ENDOD1 MICOS13 PSMB10 KLHL18 EEF1D FAR1 ATP5ME MKKS SLC2A4 MRPS21 HSD17B10 AKTIP ACOT13 RBX1 SIRAL1 NDUFAF4 TMEM160 FAM135A KICS2 MRPL35 LRP12 IMPA1 SNX4 UQCRFS1 NRG2 PTP4A3 TAF8 TRIM25 AKR1B1 LRRC23 SUMO3 IRS2 YIPF1 ZNF200 RNASEH1 ZFR ST3GAL3 DRC8 COMMD6 SYNCRIP PSME1 CHCHD10 PPA1 UBA5 SH3BP2 NAT16 COX6C SEC61G NTPCR CNOT7 GNG5 POLR2K AZI2 MALSU1 LRR1 PPP1R11 OPN3 MRPL40 TEFM CDC23 TRAM2 TMEM53 ZNF502 TGDS OAZ2 GFM2 LARS1 GNB1 STK38 COX17 ARK2C NDUFB8 MRPS14 MRPL21 PFDN2 PRMT1 ZCRB1 ATP5MG GTF3C6 FUOM ZNF697 NCKIPSD CHTOP GPX4 MPC2 ZNF665 MTFR1L AP1S2 CLPP SLC3A2 DNAJB14 AVIL RABGAP1L SCP2 ADI1 SAAL1 DPM1 BBIP1 DCTN3 WDR41 RAN MRPL47 PPA2 POLB ARPC5L CAMSAP2 BABAM1 WHR1 KLF3 SPRYD4 VGLL4 SLC29A1 CYB5B GPT LNPEP IDO1 EIF5A CMBL THAP9 PCYT2 LDHB DBI ZBED11 DCP2 CIMIP2B BAX DAD1 SLC18B1 FAH MECR CNBD2 BLVRB CCDC88A CCDC85C SRI TWF2 FTCDNL1 SLC26A2 SRM RPP30 RBM48 FBXW2 FASTKD1 AGPAT3 PEX11B KLF9 KLF15 ETFB NSD3 CEP15 MTRES1 ANP32E U2AF1L4 REV1 CDK4 TIMCC SRA1 SCOC LSM4 ATRAID COX6B1 HUS1 JKAMP MRPL22 FKBP14 SNRPC RPL26L1 MPG VAMP4 CENPC SRR TBC1D19 CCDC85A PRR16 DDHD1 GUCY1A2 FDX1 CGRRF1 ASAH2B NDUFA2 BRI3 PRDX5 ZBTB6 LAPTM4B TRDMT1 RANGAP1 USP15 TMEM132A GGCT NDRG3 PIWIL2 MRPS17 MRPS15 PINK1 SSR4 BUD23 NRG4 ALDOA STRAP ATP6V1F PTS AASDH SARNP RAD51C KRT25 NEURL2 CYSTM1 NHP2 CTSZ SETD9 CKAP2 PDIA6 CPTP UGCG RHOJ WIPI1 SMAD2 NUDT7 FAM221A SLC35F6 CHID1 DGUOK EEF1E1 USP10 SNRPF PIK3R1 IL1RAP PMP2 MRPS11 OST4 CD55 DEF8 ANKRD39 CA14 DYNC2LI1 FABP7 RPAP3 HDHD2 NCK1 CUTC TATDN1 PCDH19 ITGAE NAP1L4 GSTM4 PSMG3 ARMC1 FRAS1 CWC27 SIKE1 THUMPD3 APOO OBI1 NDUFAB1 CNEP1R1 G2E3 GNG7 EXOSC7 SREBF1 IVD POLR2J DENR DNAJC4 CYP20A1 WSB2 SFXN1 LACTB2 TAF15 PBDC1 MAPKAP1 UQCRB TMBIM4 MSRB2 KRI1 SLC35B4 FAIM TMEM256 CYB5R3 SPACA9 KLF6 RPP14 C11orf58 ATP5F1C PDCD10 HAX1 BUD31 TUT7 GSKIP POLR3G DHODH TOMM5 SLC31A1 MRPL38 SMAD5 ALG14 FGL1 MRPL54 SDF4 LAMTOR3 TARS1 GTF2H3 HINT2 PPM1J SLC33A1 NDUFA12 PRIM1 GGH SYNM TRAPPC3 FAM162A CCSER2 GPALPP1 MSANTD4 XPNPEP3 PIPOX COX16 PAQR9 NUS1 MRPL4 CFL1 BRD3OS DPCD ZFP14 DPP9 ZNF367 SMPX ATPAF1 TPD52L1 PTGDR BRIX1 AMZ2 CRACR2A RNF130 COQ10B UFC1 PRPF40A COQ9 PDCD6 DNHD1 ETFRF1 BCL6 DCTPP1 TIMM21 PPP1R21 MMACHC MSI2 NDUFS2 SCN11A TCAIM ROMO1 HSBP1 APOBEC3C BPGM TIGAR BTBD10 MSMO1 IDH1 ATG3 TSEN15 SLC25A12 TRIM27 DPY19L4 RPL8 DNAJC8 NBN UTP23 ANKH CDC37 PNPLA8 YPEL3 NDUFB6 TRIM14 SCYL2 LSM3 RAB22A DCAF7 AFG2B FITM2 ATP11B MTDH SSNA1 NDUFB10 CYCS BPNT2 GET3 SELENOT WNK3 PPP1R3F RETSAT TMEM168 HIPK2 PSMD9 CDC42SE2 DDA1 ABCC5 PLEC HK2 HIKESHI LSM10 INIP PDP1 LOXL4 COPS4 TMEM205 IAH1 SS18 KGD4 GRPEL1 CDC27 SEL1L3 EDF1 SEPHS2 OTUB1 ZC3HC1 CCDC92 RTF2 MED31 HMBS PPP2R5E LYSET C3orf49 NDUFA6 NDUFA1 PPP2R5C HEY1 VPS50 YWHAZ ATP5PO AK2 DLAT NIPSNAP1 NDUFAF8 PKM TAF9B COPRS HMGCS1 HSPE1 PDK2 ZNF551 NIPA2 PRELID3B ZNF419 DIABLO PDE6D WASHC3 TMEM147 GM2A TSR2 BCO2 MTRF1 HIBCH SMDT1 PPP4R3B KIF22 HMGN3 UBTF ESCO1 CHAC2 YIF1B NDUFS4 UBE2N ZSWIM7 MORN2 ALDH6A1 TXNL4A MMD MRPL58 ZNF219 TOP1 PSMD4 DNAJC15 NUCKS1 ATP6V1D MRPL23 ODF4 SPOP VKORC1L1 DESI1 SKA2 TMEM9 NME1 METTL16 MOB1A ACOT11 TAF4B TPI1 BOLA3 GTF2IRD2 ACTR2 PRPF38A ZNF19 PIP4K2B PIGY PDE1A FKBP11 UQCC6 TRAPPC1 CDADC1 TECR FUNDC1 HNRNPR PLA2G12A SNX12 ALG13 BAD NDST1 NSMF SLC25A45 CC2D1B FAM193B TBC1D7 DARS1 MACROH2A1 RECQL RFXANK MLLT11 SDHB MRPS18B DCUN1D5 RNF126 DCAF11 TRPT1 GEMIN2 RRAS2 NUP58 FCER1G SLC25A11 NDUFA8 CFL2 NPEPL1 ACBD5 COMMD8 LY96 MCUR1 TYW3 MPHOSPH9 TMEM167A FGF18 KRT10 RABAC1 ENTPD4 CTDSPL2 TAX1BP1 PRAMEF11 TRMT1 FASTKD5 MOB4 CMC1 UROD CLPTM1 SERGEF ARL3 VCPIP1 POLR2E LINGO2 SUMO1 NDUFS5 COP1 INTS6 NENF SNX17 CDK17 MRPS12 NUP62 HTATSF1 SLC2A5 ZNF618 SHOC2 NMNAT1 SMUG1 PER2 ERI3 LAMP1 ZMYM6 INPP5K CFAP68 TRMT10A MLX METTL9 SERP1 SLC25A25 TALDO1 FMNL3 ERAP2 PFN4 FIBP AURKAIP1 ENSA PRPS1 CEP43 UBE2W PCCA COPZ1 KYAT3 PRKAG1 ENOPH1 COMMD5 SAV1 UQCC5 METTL4 ERCC1 REEP5 NUDT16L1 DDX42 MRPS34 SMIM11 DBT NDUFAF1 AP2S1 AKT2 RSU1 OPTC HSPB2 MRPL14 BCAP31 NEDD8 FAAP20 IMMP1L PDE12 PSME3IP1 SIAE SDHC SMIM13 ALDH4A1 HACD1 COX20 ZNF436 UQCR10 NAXE FREM1 GTF2A2 ITGB1BP1 RNF14 DIAPH1 STX8 LPXN GPANK1 NDUFB1 CMKLR2 ANAPC10 SUB1 SF3B5 AKR1C3 CAB39 MIX23 TRMT10C UPRT ENO3 FEZ1 COX14 RAB28 CNPY2 BCAT2 SMCO1 MAPT ZBTB14 NOP10 CYC1 GLRX5 BCL2 GNL3L CRYL1 ATAD1 NMD3 EID1 STAU2 FH MAPKAPK3 NDUFS1 C1GALT1C1 TRUB1 GSTO1 CHST14 C2orf76 ADPRH DRAP1 RAP2A TIMM8A TACC2 NETO2 MOCS2 CIAO2B CLN6 TIMM10 GPR108 TSLIG1 SAR1B ERP44 ZDHHC4 ZNF709 GMPS GFPT1 SURF4 ACTR3B RABL3 OAF OGFOD3 TARS3 MAPK9 HBS1L NDUFA3 TMEM126A SSX2IP ICAM3 NUDT10 TMX1 MICOS10 UCHL3 TMEM161B NLK CYBA BRCC3 ATP6V0E1 PCBP2 LSM1 PDE5A ZNF134 CPD ACADSB UXT HDDC2 CLEC4E MRPL1 CENPL ORMDL2 RPL22L1 CHP1 TCF4 CREG1 PSME3 MME RABEPK TXNDC12 RPAIN HYCC2 MRPL33 BROX CEP44 COG8 WDR13 PTPMT1 TSNAX

Column: Table_1.xlsx-Supplementary_1-Gene_Symbol
Caption: analysis using PLIER generated probe intensity values. ANCOVA detected 114 significant (p < 0.01; **Supplementary Table S1**)  Probes and statistics for the main effect of timepoint  Click here for additional data file
Genes (72): MDFIC ZBED5 TERF1 ZXDA NCOR1 KXD1 RBBP4 CNPY2 ANKFN1 RANGRF PHIP MT-ND4 GSTK1 INTS10 FBXO44 AKR1C1 TPT1 HOXA2 ATP7B NKAPD1 FBXL12 TRAK1 RPS4X RPL28 ATP5MC1 RNF217 CHKB MRPL41 RNF114 RPS7 RAB27B MUC3A ZNF226 RREB1 NEURL2 NEK11 RPS27 VPS54 RBFOX2 PHF21A MIIP RPS28 TSNAX ARMC1 RPS6 ACTA1 AKAP10 CRELD2 ZNF160 RPL12 REV3L TMEM179B PIGS COMMD4 DMGDH RPL10A KDELR2 FXR1 HMGB1 PDLIM5 RPLP1 MAU2 XPC ERG28 RNF6 RPS10 BAZ2A ZMAT2 SENP1 CUL7 EEF1D AAR2

Column: Table_3.xlsx-Supplementary_3-Gene_Symbol
Caption: probes for the main effect of group, and 376 significant (p < 0.01; **Supplementary Table S3**)  Probes and statistics for time x group interaction  Click here for additional data file
Genes (290): CA14 IDH3B SMDT1 NIN TMEM161B LAMTOR4 COPRS FASTKD1 QRSL1 ASAH2B ENTPD7 THADA PPP1R21 RC3H2 TALDO1 ODF4 PHB1 PFN4 FAM216A VTI1B MRPL11 ABCC5 CD47 PECR ATP5ME HINT2 CCDC92 SURF4 BDH1 TNNI3 ANK1 NDUFA13 METTL8 HSPB2 MFSD1 FBXO28 UQCC2 FTCDNL1 COX7A2 C12orf60 FIBP ACTR2 CKLF NENF SAR1A ATP5MC3 PRADC1 COA6 NDUFAF8 SS18L2 NDUFS3 DNHD1 SUCLG1 PPP1CA DHODH MRPL22 PXMP2 TIMM8B FTH1 MCUR1 NPC2 TUBA4A RPS19BP1 KDELR2 PHPT1 DMAC1 GSTK1 NDUFB8 COPE SPTSSA RAP2A GCAT DNAJC1 ICAM3 TRAPPC2L KGD4 DALRD3 TMBIM4 LMNA NRG4 IGFBP5 C3orf49 CISD1 COQ10B CSTB NDUFA2 LYRM4 RANGRF NDUFA1 MRPL23 ARPC5L SPX PRKAG1 LINGO2 ARF5 GK BLVRB GOSR2 PPP1R16A MSRB2 FASTK ST3GAL3 CDK17 POLR2E NDUFB2 NAXE FPGS NDUFA7 CD274 IFT25 HK2 SERPINB6 PDZD11 TRAM2 POLR2F DPM3 ZMYM6 PTPA KLF15 LIN52 CDC26 MICAL2 DDHD1 GCDH TIMCC CHPT1 CEBPG MRPS12 ZCCHC10 MCCC1 NDUFA9 GNG7 ERCC8 ZFPL1 NMRK2 EXOSC7 GBE1 ZFR NRG2 RCHY1 CRACR2A BLVRA CCNB1IP1 NDUFV1 BRWD1 MICOS10 ANKRD37 ATE1 SNU13 CHCHD7 KRT10 LRRC23 ROMO1 APOE AAMDC SIVA1 SELENOS MTLN GGH IDH3A PHF20L1 ATP5PO KIF9 DNAJC28 MDH2 IVNS1ABP DCXR MRPL41 TXNDC17 MICOS13 ATOX1 ABHD1 SEMA3C TRIM25 GCHFR COX5A UQCR10 PSMD8 PSMB10 CYSTM1 PSMD13 DBT MOB3C CNPY2 TAF8 MRPL35 ALG14 ACOT11 CENPW ECHDC1 MRS2 OPN3 SLC25A12 MRPL47 SMIM12 CINP PKM MPHOSPH6 STAU2 FAM221A CISD2 CYCS NDUFAF2 CAMTA1 TSR3 ZFP14 GRPEL1 COX16 DCAF11 CIAPIN1 ALKBH7 SLC25A26 PRDX5 TMEM11 WDR41 IDH1 HNRNPM COX6C INTS6 GMPS PCYT2 IL11RA BUD31 ALDH6A1 IFNGR2 SSR4 MPST OXCT1 NDUFB7 ITGAE PSMB7 TPI1 AP2S1 NDUFB3 TRIM69 MSRB1 MCRIP2 ITGB1BP2 TMEM126A PGP ZNF19 MCRS1 NME1 HAX1 TIMM44 SNRPG ALDOA TIMM13 DNPH1 MOB1A NQO2 ATG10 GDE1 CEP70 MGMT GART PBDC1 RBX1 SLC25A51 TMED1 TOMM22 PDAP1 TSFM SDHC PPP1R11 LAMTOR2 COMTD1 RNF6 HIGD1A ELOC TLE5 TRAPPC6A TMEM120A DRAP1 ABI2 RMND1 ATP6V1G1 BCORL1 CHST14 CTH GLCCI1 SNRNP25 AKAP8L TIGAR ZCRB1 SZRD1 ATP5MC1 ECHS1 ZMAT2 DCP2

Column: fendo-12-728593.nxml--Gene_Symbol
Caption: involved in oxidative metabolism identified via Canonical Pathway Analysis in IPA are listed in **Table 3**  Surgery-responsive changes in genes in oxidative pathways in the T2D groupATP5OCOX6CNDUFB7UQCR10PRDX5NDUFAF2TUBA4ANDUFA1ATP5G1BDH1
Genes (10): UQCR10 TUBA4A NDUFAF2 NDUFA1 PRDX5 NDUFB7 ATP5PO ATP5MC1 COX6C BDH1

Column: Table_5.xlsx-Supplementary_5-Gene_Symbol
Caption: 2A . Comparison of pre- to post-surgery gene expression changes identified 53 probes ( **Supplementary Table S5**)  Probes and statistics for Pre-to-Post surgery skeletal muscle gene expression changes  Click here for additional data file
Genes (45): PRDX5 PSMD8 SPX TLE5 HIGD1A LAMTOR4 ZMAT2 COX6C MCUR1 PPP1R11 ATP5MC1 ATP5PO MICOS10 NDUFB7 HINT2 DNHD1 BDH1 KDELR2 PDZD11 CA14 RANGRF PPP1R16A SMIM12 ABI2 GMPS CISD2 ODF4 DRAP1 GSTK1 LINGO2 ERCC8 HSPB2 NENF NDUFAF2 FTH1 MCRS1 NDUFA1 FIBP UQCR10 NAXE COPE AP2S1 TUBA4A CKLF MRPL41
